Source: Rummagene, which extracts columns of genes from supplementary tables. Genes are given as human symbols even where the study used another organism, and not in the table's order.

Genes (98): AGR2, ALKBH1, AP1M2, APTX, ARHGAP32, ATP23, B3GNT3, BRCA1, CBLC, CCNO, CDC50B, CDH1, CDK14, CDS1, CEACAM1, CEBPG, CGN, CLDN3, CLDN4, CLDN7, CSNK1E, CXADR, CYB561, DSC2, ELF3, EPHA1, EPN3, ERBB2, ERBB3, ERCC3, ERCC8, ESRP1, EVPL, EXO1, FANCA, FANCC, FEN1, FGFR3, FUT3, GALNT7, GRHL2, GTF2H1, HDHD3, HUS1, LIG1, LIG3, LIG4, LLGL2, MSH2, MSH3, MYO1D, MYO5C, NTHL1, OAS1, OCLN, OVOL2, PLS1, PNKP, POLD1, POLE, POLE2, PPFIBP2, PRKCZ, PRR15L, PRSS8, PYCARD, RAD1, RAD17, RAD51, RAD9A, RBM47, RECQL5, RPA1, RUVBL2, SDC4, SERINC5, SLC35A3, SLC37A1, SLC44A4, SMAD2, SMC1A, SMURF1, ST14, STAT3, TCF3, TDG, TJP3, TMC6, TMPRSS2, TOM1L1, UBE2N, UNG, UPF1, UVRAG, VAV3, XAB2, XPC, XRCC6
Column: Table_1.xlsx-key-Supplemental_Table_S1_Detailed_information_of_the_98_genes
Caption: were down-regulated in mesenchymal cells. Detailed information of the 98 genes was listed in **Supplemental Table 1**  Click here for additional data file

Genes (94): AGR2, ALKBH1, AP1M2, APTX, ARHGAP32, ATP23, B3GNT3, BRCA1, CBLC, CCNO, CDC50B, CDH1, CDK14, CDS1, CEACAM1, CEBPG, CGN, CLDN3, CLDN4, CLDN7, CSNK1E, CXADR, CYB561, DSC2, ELF3, EPN3, ERBB2, ERBB3, ERCC3, ERCC8, ESRP1, EVPL, EXO1, FANCA, FANCC, FEN1, FGFR3, FUT3, GALNT7, GRHL2, GTF2H1, HDHD3, HUS1, LIG1, LIG3, LIG4, LLGL2, MSH2, MSH3, MYO1D, MYO5C, NTHL1, OAS1, OVOL2, PLS1, PNKP, POLD1, POLE, POLE2, PPFIBP2, PRKCZ, PRR15L, PRSS8, PYCARD, RAD1, RAD51, RAD9A, RBM47, RECQL5, RPA1, RUVBL2, SDC4, SERINC5, SLC35A3, SLC37A1, SMAD2, SMC1A, SMURF1, ST14, STAT3, TCF3, TDG, TJP3, TMC6, TMPRSS2, TOM1L1, UBE2N, UNG, UPF1, UVRAG, VAV3, XAB2, XPC, XRCC6
Column: Table_1.xlsx-key-Unnamed_2
Caption: were down-regulated in mesenchymal cells. Detailed information of the 98 genes was listed in **Supplemental Table 1**  Click here for additional data file

Paper: PMC7843609
